Paper: PMC13712396
Gene lists read by software from the paper's tables and supplementary files (Rummagene). Names were converted to human gene symbols, whatever the organism studied; row order is not kept.

Column: ADVS-9999-e78525-s004.xlsx-All_p-value_of_Figure2a-Table_S1
Genes (22): SOX2, MAP2K4, MYC, CXCR1, CREB1, TCEAL1, PTEN, SMAD2, SMAD3, MAP2K6, MMP2, MAP2K7, H2AZ1, MMP9, MAP2K3, MAP3K3, CXCL10, MAPK11, JAK2, ZHX2, AKT1, STAT1

Column: ADVS-9999-e78525-s004.xlsx-All_p-value_of_Figure2a-Unnamed_5
Genes (29): SCN3B, CACNA1H, SCN1A, CACNA1C, SCN3A, NOS3, SCN2A, KCNQ3, CACNA2D2, KCNF1, CACNG5, CACNA2D1, SCN8A, CACNA1B, CACNA1S, KCNA10, NFKB1, SCN10A, CACNB1, SCN1B, SCN4A, CACNA1A, CACNG6, SCN11A, CACNA1E, KCNH6, SCN9A, CACNG8, CACNA1D

Column: ADVS-9999-e78525-s003.xlsx-All_p-value_of_Figure_5f-Unnamed_1
Genes (38): CCNDBP1, GRAMD1A, MMAB, PPP1R9B, CDK5RAP1, PPP1CC, TLL1, IDI1, NUDT16, MCOLN3, OSMR, ARID3B, GEMIN6, IDH3G, MCM5, INTS4, ALDH4A1, B4GALT1, CRYZL1, DUSP3, UPF2, CNOT10, GFUS, EPRS1, IGF2BP2, SEC13, AGFG1, HPCAL1, SELENBP1, BTAF1, TBCE, LLPH, SLC30A9, FLOT1, ACYP1, VMA12, CTSC, SKP1

Column: ADVS-9999-e78525-s003.xlsx-All_p-value_of_Figure_5f-Unnamed_5
Genes (37): EXOC7, UBE2L3, RPS21, RPS8, YWHAZ, GSPT1, TMEM131, RAP1B, GRPEL1, SEPTIN9, STMN1, ITGA6, UMPS, FTH1, NUP35, RPL18A, FTL, HSPB7, RAB5C, EIF1AY, COXFA4, EEF1B2, RUVBL1, ESD, PSMD11, SELENOS, NUDC, SV2A, MAP1B, PPIA, ZGPAT, TRAPPC3, CAP1, GSTP1, DDX24, ANXA1, XRCC6

Column: ADVS-9999-e78525-s001.xlsx-Primer_list-Unnamed_1
Genes (45): CACNA2D1, BCL2, KCNF1, SCN3A, MAP2K7, KCNA10, NFKB1, CACNA1E, CACNB1, SCN8A, SCN2A, CACNG5, MYC, SCN3B, MAP3K3, SCN1A, CACNA1A, CACNA1B, CREB1, TCEAL1, SCN11A, MAP2K4, KCNH6, AKT1, STAT1, CACNA1S, CACNA1H, KCNQ3, SOX2, CACNG8, SCN1B, NOS3, MAP2K6, CACNA1C, CXCR1, GAPDH, SCN9A, JAK2, MAP2K3, CACNG6, SCN10A, CACNA1D, PTEN, CXCL10, SCN4A

Column: ADVS-9999-e78525-s005.xlsx-Sheet1-Table_S17; ADVS-9999-e78525-s005.xlsx-Sheet1-Unnamed_3
Genes (51): CACNA2D1, MAP3K3, PTEN, CXCR1, MAP2K6, SMAD2, CREB1, CACNA2D2, SCN9A, SOX2, MAP2K7, KCNF1, CACNA1B, NFKB1, SCN3B, SCN11A, STAT1, AKT1, CACNA1S, KCNH6, H2AZ1, TCEAL1, ZHX2, CACNG5, MYC, MAP2K3, SCN4A, CACNA1H, SCN1B, CACNB1, CACNA1E, SCN3A, KCNA10, KCNQ3, SCN10A, CACNA1A, JAK2, CXCL10, CACNG6, MMP9, SCN1A, SCN8A, CACNA1D, MMP2, MAPK11, SMAD3, SCN2A, NOS3, CACNA1C, MAP2K4, CACNG8
